Paper: PMC7270201
Source: Rummagene, which extracts columns of genes from supplementary tables. Genes are given as human symbols even where the study used another organism, and not in the table's order.

Column: Table_1.XLSX-diffDEmRNAExp-Expression_of_DEmRNA_in_PDAC
Caption: (39.18%) downregulated genes (Figure 1). The complete differentially expressed RNA data are shown in **Supplementary Table S1**  Click here for additional data file
Genes (1142): CELSR3, CORO2A, BMP2K, GIMAP6, BCL2A1, EVL, CERKL, CKMT1B, PBK, CCL2, LPL, IL17RE, FABP6, RHBDL1, AIF1L, POU2AF1, MMP10, ARHGAP9, SLC47A1, C11orf21, VSIG2, ERN2, SH3TC2, SCIMP, MROH6, PTTG1, TSPAN1, CHIT1, CX3CR1, CSF1R, BCL11A, FUT2, CFTR, CCNB1, GFRA3, NCKAP1L, DUSP4, TFF3, APOBEC1, FCRL5, GAB3, SYNE3, C1orf162, PDE2A, AGR2, CAPN9, WNK4, GALNT5, DPEP2, SIGLEC10, CELF2, LYPD1, WT1, LRRC31, PTPRC, GCSAM, VSIG1, TMC8, SOD2, CLTB, CIMIP2C, LIPA, OXER1, THEM6, KCNK1, CCL3, TFEC, ANXA10, SP6, BMP4, CEP85L, CES3, FGD3, PKP3, CSF3R, FIBCD1, CETP, APOC1, TDRD5, CKS2, IGSF6, ITGB2, EMP2, MS4A7, CBLC, SPINK5, PLXNA2, BAIAP2, MMP25, CDK1, H2BC5, CD86, GALNT12, APLP1, UGT2B7, CHMP4C, HOXA13, ALOX5AP, BTNL8, UGT1A10, TJP3, GAPT, MPZL2, LILRA5, ZNF888, SLPI, CD53, AHNAK2, HLA-DMB, COL4A3, NUP62CL, GZMH, CYSRT1, BCAR3, DUOXA1, S100A2, LRRC1, SH2D1A, TRAF1, NQO1, FCER1G, SCEL, CYRIA, BAIAP2L1, FGD2, SLC5A1, PIK3R5, PTPN6, ULBP2, EXOC3L1, SLC6A19, HCK, CD2, VSTM5, FHDC1, CD6, AOAH, PROM2, CDCP1, PLK1, OVOL1, RASSF6, OVOL2, ADA2, RHBDL2, TESPA1, CCL5, KLRB1, C1QC, ITGAX, ENTREP2, SRMS, CCNE1, TLR6, TRNP1, LEMD1, SAMSN1, CXCR4, RAPGEFL1, ZMAT1, ERMN, RNF223, CALML4, FSTL3, SACK1A, CDC6, CD8A, HNF4A, TRIM7, MMP12, CEACAM1, ODAD1, GDA, CEMIP, TRAF3IP3, TM6SF1, ITGA6, GDPD2, SLC2A1, GSTO2, TRIM10, HVCN1, ITGA3, ZNF154, PDLIM3, ACAP1, VIPR1, EBI3, CCL15, TLR8, ARHGEF6, EEF1A2, KCNN4, TMEM238L, IRF6, CD1C, SLFN12L, C4BPB, GRAP2, S100A10, TPSD1, SDC1, BLK, C1QB, AKAP7, SLAMF6, B3GNT3, LIPH, STAB1, MATK, CD300E, TNFAIP8, KRT15, EPS8L3, ARFGEF3, TNFAIP3, ELFN2, UBE2T, CSMD2, CD38, RGL4, CYP2W1, PILRA, CFP, TYROBP, SLC9A3, TLR1, ADGRG6, GCAT, MEF2C, ADAP1, ASPHD2, SLC39A4, ZAP70, EPHA10, CARMIL1, C1orf226, PCOLCE2, TNFRSF13C, CD4, PIK3AP1, SLITRK6, GNGT2, PLA2G4C, CKB, GALE, PDCD1, AIF1, UBE2C, FCMR, PLA2G4A, GOLGA8B, MMEL1, TNS4, HAVCR2, PAPLN, SPDEF, ITK, NAPRT, RBP5, PRR15, GFUS, PLCD3, PLAAT3, LILRB5, NPY1R, S1PR4, SMPD3, PIK3CG, EOMES, AKAP1, CDCA3, TRIM15, PSTPIP1, UPK3B, TOB1, ARHGAP15, STAT4, BCO1, GRAMD1B, F5, BCL2L14, GPR34, KIF20A, CD300LB, CCND1, PRKCI, CRYAB, CIITA, ABO, LAPTM5, PARVG, CAPN5, NLRC3, RBP7, RASGRP2, BAALC, RFLNA, CLEC2D, MPEG1, DCSTAMP, CRABP2, LYVE1, SIT1, H2AC25, CD48, TMEM54, GOLM1, ASPHD1, INSC, TMEM255A, SKA3, GDPD5, FABP4, PLEKHA6, SIGLEC7, CREB3L1, ICAM1, ARHGAP30, ZC3H12D, CREG2, EFHC2, NKG7, CTSW, ESPN, CD84, FERMT1, AHCYL2, MLPH, KAZN, CKS1B, CDH6, ATP1B1, PRELID2, LIMD2, KIF4A, ALDH3B2, RIPOR3, PSCA, LY9, KIF17, ETV4, BIK, S100A14, RASSF2, HSD17B6, CTSE, VILL, DMBT1, LRP5, HLA-DQA2, LIPE, IRF4, NEK2, LAMA3, SCML4, IL16, HLA-DOA, GPIHBP1, SERPINB5, FGR, DOK4, CAMK2N1, CD83, EVPL, C2orf92, PLA2G7, TMEM151A, H2BC12, XDH, PDE7A, DIAPH3, EVI2B, DUOX1, AQP9, RASGRP4, SCIN, GIMAP8, RENBP, PSTPIP2, ARMH1, ITGAL, ZNF43, LANCL3, ESRP2, INTS6L, IQGAP3, MMP28, CA14, IRAG2, SYT8, NOSTRIN, INAVA, ICAM3, CD3E, EML6, CXCL6, ACOT11, ZIK1, PRSS21, ANKS4B, LILRA2, CPAMD8, CDC45, BNIP5, ADAP2, PPM1K, EFNA3, POU2AF2, LPXN, PRSS3, LRRC66, HPDL, TACC2, CLEC7A, GIMAP7, SELL, P2RY13, KIF23, PIK3CD, NPL, FNBP1, FSIP2, NRROS, CLRN3, SIGLEC14, SLA, PHGR1, VASH2, CDKN3, ARL14, ANKRD44, MET, RASGRP3, MUC5B, ACER2, TBC1D10C, TNFSF8, TDO2, PRSS12, CDC20, PPL, SH2D3C, PLEK, FCGR3A, PCDH1, BTN2A2, PCK1, OIP5, RAB25, LST1, RGS18, TPSB2, TUFT1, SLC1A5, CD52, CCL4L2, NEURL3, GLB1L2, AGR3, GPR183, IPCEF1, IHH, SACK1E, DNAH3, CD226, SIGLEC1, ARHGAP4, RIN1, FGFBP1, MAP3K8, TOX3, CCR5, TLR10, CYP2J2, PARP15, NCF1, HK3, LPCAT4, ERBB3, SEMA3D, SBK1, P2RY8, TMEM45B, LCP1, FLRT2, ANG, FADS3, HBA2, H4C9, USH1C, ARHGAP32, APOE, ITGB4, MICAL1, F2RL1, CLEC3B, WDFY4, MYCT1, REG4, PPP1R14D, ESRP1, CXCR6, AZGP1, SLC9A5, GIMAP4, CCR7, LILRB3, TMPRSS3, P2RX5, GJB3, PYHIN1, H2BC21, SSH2, MCEMP1, RAB26, KLHL6, ADCY5, RNF43, JPH3, SASH3, TMEM125, PDE1B, ANXA13, CHST6, C1orf210, MAL2, CARD9, TM4SF5, ARHGAP28, DNAH2, TNFRSF9, EPCAM, ABI3, AGER, PLIN2, MISP, CABLES1, FCGR3B, CDC25C, VAMP1, SEPTIN1, PADI1, ENTPD8, STAC3, PLS1, SLC27A2, ITIH5, MUCL3, GDF7, GPR35, NMU, CLEC12A, KBTBD8, NOX1, TCF21, ATP2C2, MS4A8, AKR1B10, PRKCB, CDC42BPA, MAB21L4, SGK2, TPX2, ADAMTS10, RHOH, MST1R, DQX1, UBE2S, ANLN, S100P, C1orf116, SH3RF2, CD22, DTL, TP73, LY6D, PRODH, ROBO4, RUBCNL, CRACR2B, IL24, CYP4F3, VSTM2L, TXK, TMEM131L, CD36, PALD1, TTLL12, IL18RAP, H2BC11, ART4, GRTP1, ICA1, ABHD17C, P2RX7, AQP5, E2F1, FXYD3, GMFG, POU2F2, THEMIS2, CLEC4E, CR2, NGEF, NHERF4, TIPE2, CD180, PYGB, ACSM3, CA9, OTX1, MTMR11, IL12RB1, HTR1D, EFNA5, SIM2, CDHR2, FOXA3, CEACAM6, TRIM22, PCDHB9, PHACTR1, PREX1, ELOVL6, KLF12, JAML, SLC25A10, PLCH1, ADGRF1, SACK1H, LAG3, SLC6A8, SLC7A11, OCIAD2, CD300A, PTGES, CD33, H1-2, CKMT1A, KCNAB2, GSTT2B, LIPM, H4C8, CMBL, AUNIP, PIK3R6, MELK, AADAC, HGD, HNF4G, JAK3, PRAM1, SMAGP, ITGA4, CD300C, CYSTM1, RNF183, IFFO1, CGN, MMP13, HCST, NTSR1, SACK1D, NR2F6, WDR86, ACE2, HCLS1, FOXJ1, C1QA, SNX22, TMC7, AIM2, MS4A14, CD300LF, PLCG2, GFRA2, SOWAHA, SP140, GRAP, AMN, PDE11A, SFMBT2, SNX10, TTC22, CENPF, DNHD1, JPH1, MS4A2, IL10RA, S1PR5, HR, MICAL2, MNDA, CCDC187, LRRC55, PPP1R1C, SLC16A1, CYP2S1, CD96, CARD8, NLRC4, GOLT1A, GIMAP1, AMY2B, PATL2, C9orf152, MUC6, UCP2, SLC4A11, ADORA2B, FOXQ1, XK, CD247, TFF1, BMF, ARHGAP25, TMEM38A, MFSD2A, PON3, RNF39, CORO1A, EXPH5, SPP1, TMEM238, SLCO4A1, VCAM1, TLR7, CYP3A5, PIP4K2A, FPR1, HLA-DQB2, KLRD1, PRC1, CDCA7, ABCA13, CAVIN2, PLD4, PLA2G10, STARD10, SCD5, CST7, CRTAC1, CD37, SAPCD2, MMP1, GPSM3, GDF15, MYEOV, DSC3, DCDC2, PCDH10, PRF1, COL17A1, KRT19, KLK11, CD79B, CR1, SEPTIN6, IL21R, NECTIN3, KIF14, GPSM2, SIGLEC9, CHI3L1, SNORC, COLGALT2, SLAMF1, SMIM31, PRCD, DEPDC1B, STX1A, ANKRD18A, GCNT3, ITGB7, CYP2C9, SPIRE2, ARL11, DOCK2, MECOM, IL1R2, SLC9A2, LRRK2, SLC16A6, AFF3, SLC44A4, BEAN1, SGPP2, DTX1, CDS1, PLAAT2, CD27, TASL, SLC7A4, SCGB2A1, KCNIP2, POC1A, SLC22A3, ELMO3, FGL2, SLC67A1, CCR1, ERLN, DHRS11, GALNT3, LY86, MYO1F, MYO1G, SPAG4, TTK, LTB, SMIM22, SPTSSB, KLF5, XKR9, MYO1A, UBD, FCRL3, ZNF486, CSF2RB, USP44, IKZF3, PTPN7, NCMAP, SLC13A2, CASS4, DOK3, RASAL1, SMAP2, GNG7, APOBR, TREM2, RIPOR2, BANK1, SNX20, MIA, TRIM31, DNER, CHRNA5, CYFIP2, MARVELD2, ADGRE2, MUC4, STK31, GRAMD2A, KIF18A, BEND5, CYTH4, HBB, FOXM1, GAD1, CARMIL2, SHANK3, CEP55, FMNL1, ANKRD33B, PLIN4, MUC13, TOP2A, F12, TLCD1, MCU, RASAL3, CCL3L3, S100A16, SOWAHD, MCOLN2, SSTR1, CCM2L, HLA-DOB, ATG16L2, RELT, LILRB1, MOK, TFF2, TPD52, DDC, AKR7A3, BTK, RCSD1, NPC1L1, H3C10, AURKA, SDCBP2, CHD5, KCNE3, RNF166, RAB42, CCNO, TSPAN32, HMOX1, BAIAP2L2, SPC25, SERPINA3, KLK6, LILRB4, EPHB3, AGMO, TONSL, VENTX, PLA2G4F, LAD1, CD3G, SOWAHB, ANXA8, GJC2, EPHA2, RCOR2, CCDC88B, LAIR1, MUC5AC, GZMM, SPI1, CD1D, BIN2, RASL11B, LSP1, OLR1, EREG, WAS, TRIP13, LYL1, KCP, MSR1, SIRPG, BCAN, PPP2R2C, RNF128, CAMK1D, ITPKA, LAT2, SLC25A45, SFN, ANKDD1A, CNNM1, KCNK10, CCR2, BACH2, SLC2A6, DNAJC5B, LILRB2, CALHM6, ADH6, AK4, NR1D1, CYP2C18, PLA2G2D, LRRC25, DNAJA4, NUDT8, CYTIP, STEAP1, KRT13, TMT1B, QSOX1, GPR84, PRR15L, TPSAB1, BTNL9, STX11, PTPRO, C6orf132, KLRG1, PRAP1, KMO, IL2RB, RASGRP1, MSLN, ABCB4, CHI3L2, PSORS1C1, FLI1, ASPH, KRT6A, AOC1, ZNF488, KLHL23, AJAP1, S100A6, ECT2, REPS2, TNNT2, SNAI3, SYT13, ABCA12, CREB5, GPX2, HIF3A, TBX15, ECE2, NFAM1, DOK2, SDR16C5, PTPRZ1, BCAS1, IL4I1, TMPRSS4, ARX, CBFA2T3, PCDH9, CDH23, ARHGEF16, PLCB2, ARHGDIB, RIBC2, MMP3, MYOM1, GPR65, CCL4, HMGA2, NEBL, SP5, CD72, FOXD2, ST6GALNAC1, RSPH1, LAMB3, CDH17, IRF8, HOXA5, GREB1L, LSR, HSD11B2, HMGA1, TAGAP, ZG16B, FOXD1, GJB5, TMEM273, DOCK10, FYB1, CD68, TNFRSF19, SCNN1G, VMO1, EPHX4, PGAP4, CXCL13, IKZF1, SHH, CCDC200, ATP10B, GZMA, SPN, SHROOM1, TSPOAP1, APBB1IP, PIP5K1B, FCGR2B, ID1, DOCK8, CEACAM21, PTK6, UGT8, LCP2, LGALS4, SYTL5, SEC31B, ZNF831, LILRA6, GIMAP5, BTC, HOXA10, GPRC5A, AKNA, ATP7B, ZP3, C1QTNF12, RASSF4, PHLDA2, FAM78A, GNLY, H2BC18, PPP1R36, GMDS, IFI30, CPA3, SUSD3, UBXN10, C19orf33, MAP4K1, MANEAL, VAV3, TUBB2B, TNFRSF11A, STYK1, ASAP2, HPGD, TRPM4, DSG3, OPRL1, RAB27B, IQANK1, FHL2, CD79A, EPHA4, MS4A1, IL7R, LMO7, PCSK1N, SOSTDC1, ALDH3B1, NCF2, TSPAN8, PPP1R16B, CD3D, PGC, H2AC6, BCL2, SEMA4G, SSC4D, UBASH3A, PRKAR2B, AKR1C1, IL34, ANKRD22, ALDH3A1, DLGAP5, CA13, RNASE6, MANSC1, GRK3, CYBB, INPP5D, NCF4, MBOAT2, AP1S3, WFS1, CAPN8, CHEK1, TMEM156, PTPRN2, IL20RB, PLEKHO1, CDHR5, MUC1, VWDE, AREG, PI3, TIGIT, TMEM92, PKP2

Column: Table_1.XLSX-diffDEmRNAExp-Unnamed_1
Caption: (39.18%) downregulated genes (Figure 1). The complete differentially expressed RNA data are shown in **Supplementary Table S1**  Click here for additional data file
Genes (1143): NCF1, TMEM125, USP44, CD96, DNAJA4, ABI3, GRAMD1B, LRRK2, CASS4, SLC16A6, CDC25C, CD300E, BCL2A1, ELOVL6, LYL1, COL17A1, SUSD3, LAPTM5, EXOC3L1, PTPN6, TPD52, THEMIS2, ANXA13, PALD1, ASPH, IRF6, PCDH1, DOCK8, GDA, PIK3CG, SIT1, HLA-DMB, SNX22, MTMR11, CORO1A, PLA2G4C, SLC7A4, ARHGAP4, BACH2, PSTPIP1, SPC25, THEM6, ITGA3, PKP2, IQANK1, DNER, KRT13, CD37, SELL, GAD1, MYCT1, CHRNA5, TIPE2, LIPM, IL2RB, GALNT12, PDLIM3, P2RX7, TSPAN8, SERPINA3, TLCD1, H2AC25, JPH1, PARVG, S100A2, ARMH1, IL24, MNDA, ICA1, NEURL3, STEAP1, RASGRP2, ASPHD2, NEBL, ANKRD44, CYP2W1, TFEC, FADS3, INPP5D, CGN, SCNN1G, MIA, MELK, EPHB3, SPMIP1, BIN2, RHBDL2, IPCEF1, F12, IL20RB, GPR65, CDCA7, GNGT2, CYTH4, MMP13, EPHA2, SCEL, GZMA, MUC5AC, LIPA, LILRB4, TMEM238L, GIMAP6, BCL2L14, MBOAT2, ASAP2, ARHGAP9, SEPTIN1, S100A10, TOP2A, LAG3, CLEC3B, FABP4, ZNF831, MYO1A, VIPR1, CD52, LRRC31, FHDC1, BTNL8, MCEMP1, MMP3, SPN, AGMO, ZAP70, C19orf33, CHEK1, SLC6A19, ODAD1, PKP3, TBC1D10C, CHST6, SYTL5, TNFRSF13C, XK, RASAL1, TRIM10, RBP7, PATL2, ARL14, NQO1, PLEKHA6, TONSL, KAZN, ESRP1, JAML, TRIM15, CDC45, TNFRSF19, MFSD2A, SIGLEC10, GPR84, GDF15, SIGLEC14, MMEL1, MUC4, FOXQ1, CA13, APLP1, PLAAT3, TUBB2B, TRNP1, CST7, DUOX1, SH2D3C, LRRC55, ABO, MUC6, ALDH3B2, CHIT1, TRIM31, LILRB5, FGL2, SPIRE2, CD84, RGL4, C1orf162, RUBCNL, H2BC5, SLC22A3, PLA2G4A, CHMP4C, XKR9, TCF21, FABP6, IRF4, TRAF3IP3, ADCY5, KRT15, USH1C, RAPGEFL1, TMEM255A, MISP, APOC1, SDR16C5, NMU, TLR6, TMC8, CA14, TRIM7, GREB1L, CABLES1, TNNT2, MAL2, GIMAP4, SCML4, ITGAL, CAPN9, MSR1, TSPOAP1, ERN2, AIM2, SLC25A45, PSORS1C1, ASPHD1, MYEOV, NR2F6, LSP1, CRABP2, TREM2, KBTBD8, CD300LF, CETP, GPR34, GPIHBP1, BAIAP2L2, FNBP1, MAP4K1, PAPLN, P2RY8, OVOL1, PTTG1, SH3TC2, MYOM1, NCKAP1L, C1orf116, SMIM31, H2BC4, SMPD3, KLK6, KCNN4, EREG, UBE2C, BNIP5, CCM2L, HK3, SIGLEC7, SMAGP, CCND1, LYVE1, WAS, CCL3, TDO2, PLA2G4F, KIF23, ABCA13, POU2F2, CD2, C1QC, H4C9, VAMP1, IL1R2, PPM1K, CD53, S100A14, CDHR5, TMT1B, SPTSSB, CYP4F3, CCL3L3, NPL, AADAC, GOLM1, ZNF488, CYSTM1, TACC2, LILRB3, SH2D1A, FGR, FGFBP1, STYK1, PRKCI, ATG16L2, KIF14, BCO1, AUNIP, PADI1, CD79A, H2BC11, PTPRZ1, TTK, IL10RA, SACK1A, TPSAB1, RNF166, SSH2, EML6, FGD2, ZC3H12D, CERKL, PDE7A, LTB, ACER2, SGPP2, GPR183, KLHL6, FCGR3A, SLC2A1, APOBEC1, BTK, ANKRD22, PTPN7, ANKRD33B, BEND5, RHBDL1, GDPD2, CCL4L2, BMP4, RAB26, SLC9A2, PLA2G10, NUDT8, UBE2T, STX1A, SLFN12L, CRTAC1, SFMBT2, ADORA2B, CAMK1D, PTPRO, MYO1F, BCL2, CNNM1, CEACAM6, PHLDA2, SHANK3, DLGAP5, SCIN, CDK1, C4BPB, CCL4, NUP62CL, PLA2G2D, TOB1, GJB5, ACOT11, ZNF888, CPA3, ACSM3, CCDC200, MARVELD2, CDCP1, RGS18, CD4, EMP2, CXCR6, ARFGEF3, MLPH, SCGB2A1, ITPKA, SACK1E, CCR1, DSG3, CD8A, NLRC3, IL18RAP, MMP12, TRAF1, SKA3, ADGRG6, CSF2RB, LY86, MAP3K8, BIK, KCP, CBLC, SAPCD2, CD247, DOCK2, CD83, TPX2, PLEKHO1, ANKS4B, TFF3, PRKCB, LPCAT4, TMC7, FCMR, CDH6, INAVA, ST6GALNAC1, LRRC1, GIMAP7, CHI3L2, CR2, H2BC18, AGR3, TMEM54, CDCA3, FIBCD1, FERMT1, LIPE, CXCL6, KIF20A, NKG7, CDC6, INTS6L, GPR35, RIN1, GPRC5A, EPHX4, SPP1, ZNF486, GDF7, CA9, GRK3, TNS4, ALDH3B1, BTC, DCSTAMP, CCR2, NCF4, SYNE3, GZMH, MMP25, PRSS21, TLR1, SLPI, CCR7, IL21R, PRSS3, MCU, CCDC88B, BCAR3, ESRP2, OTX1, AGR2, ECT2, CFTR, PDE1B, LAMB3, ANXA10, PREX1, H2BC21, RAB27B, STAB1, RASSF2, GIMAP5, DMBT1, APOBR, HBA2, CD300LB, CARD8, SPAG4, AREG, SACK1H, JPH3, CLEC7A, AQP9, CARD9, LILRB2, TRIM22, GPSM2, ITK, GRTP1, LCP1, IHH, IFI30, CYP2S1, ELFN2, PLCG2, CFP, TBX15, GNLY, UBE2S, PRSS12, NRROS, UGT1A10, OXER1, LILRA5, RIBC2, GALE, VAV3, CD3E, ENTREP2, ALDH3A1, LST1, CEMIP, MUCL3, RASGRP1, TNFSF8, GFRA3, DNAH2, LRP5, GZMM, PIP4K2A, PLIN4, SPI1, GDPD5, C6orf132, TJP3, HMOX1, CREB5, LIMD2, CCR5, CHD5, DIAPH3, GLB1L2, SPINK5, FSTL3, FSIP2, DNAJC5B, HLA-DQB2, DNHD1, SLC25A10, TMEM45B, AHNAK2, PI3, PLAAT2, P2RX5, AKR1B10, MARCHF4, TASL, RHOH, SLITRK6, GCNT3, HNF4A, WNK4, CAVIN2, CYRIA, HR, IL16, SLC47A1, IL7R, RIPOR2, SNORC, CPAMD8, SYT8, IL4I1, AKR1C1, ARHGDIB, PYGB, SDC1, SLC2A6, ITGB4, GALNT3, KMO, ELMO3, RNF43, ZP3, NAPRT, CDH17, PDCD1, SOWAHA, PRR15L, IQGAP3, SSTR1, HLA-DQA2, CMBL, LPXN, RNASE6, PRAP1, CCL5, SLC16A1, FUT2, VSTM2L, ERLN, SLC27A2, CLEC2D, FGD3, LANCL3, TNFRSF11A, PPP1R14D, ERMN, AIF1, PIK3R6, ADGRE2, NCMAP, CALML4, PILRA, TMEM38A, HIF3A, ARHGAP30, EXPH5, KLF12, BEAN1, PHGR1, ABHD17C, SCD5, FOXD2, EPS8L3, REPS2, SH3RF2, MATK, UBASH3A, AMY2B, LYPD1, ARHGAP28, TMPRSS4, IKZF3, LAT2, H3C10, HCST, NOSTRIN, LPL, HSD11B2, CYP2C9, CD72, DNAH3, TSPAN1, ARHGAP25, CAPN5, FCRL3, CD86, KIF18A, OCIAD2, GSTO2, KLRB1, PRAM1, SGK2, HBB, NTSR1, F2RL1, VSIG1, IGSF6, SMIM22, NEK2, ARL11, IL34, LAMA3, PLCH1, PLS1, SOSTDC1, HSD17B6, MROH6, ANKDD1A, FXYD3, DUOXA1, BCAS1, TDRD5, VENTX, EFNA5, CYBB, COL4A3, EEF1A2, FCGR2B, CREB3L1, CREG2, CSF1R, TMEM131L, FAM78A, EVI2B, TRPM4, AURKA, BCAN, FOXM1, ARHGAP32, CYSRT1, ICAM3, UBXN10, CLEC12A, CD33, LRRC66, OPRL1, MMP28, GNG7, DOK2, XDH, PCDHB9, CKS2, GOLGA8B, MS4A7, CDKN3, BAALC, GCSAM, SMIM32, GFUS, AKNA, PSTPIP2, C1orf226, NR1D1, UCP2, NCF2, PLK1, CEACAM21, ITGA4, SASH3, NHERF4, MICAL1, CD226, FLI1, MCOLN2, TMEM151A, STAC3, GRAP, CAMK2N1, STAT4, SEC31B, SAMSN1, MOK, DPEP2, CD48, LIPH, CKMT1B, PSCA, PRODH, ATP1B1, BLK, RIPOR3, PCSK1N, CCDC187, CEACAM1, TTC22, FOXA3, IL17RE, MS4A14, SEMA3D, CKMT1A, DTL, AZGP1, RASSF4, MECOM, PTK6, PRF1, VASH2, KLK11, FOXD1, HCLS1, CIMIP2C, PIK3AP1, LILRA6, PARP15, SNX20, LRRC25, LGALS4, ULBP2, SLAMF6, C9orf152, MUC13, ECE2, PDE11A, GIMAP1, GPX2, PLEK, GPSM3, AKAP7, KIF17, CSF3R, RASL11B, ITGA6, MS4A8, VSIG2, ANXA8, PRR15, AIF1L, CCL15, ADA2, MPZL2, TMEM273, ANG, ZNF154, EVPL, TM6SF1, CD68, RBP5, MAB21L4, HLA-DOB, TUFT1, MANSC1, ICAM1, SP6, C11orf21, PGAP4, SOWAHB, FCGR3B, DSC3, FYB1, UPK3B, UGT8, JAK3, SLCO4A1, ETV4, MSLN, VCAM1, NLRC4, CXCR4, SRMS, ADGRF1, TMEM156, SLC6A8, CARMIL1, PRCD, DUSP4, PHACTR1, KCNE3, HOXA5, TFF2, ZG16B, ROBO4, CR1, SLC7A11, ESPN, ANLN, RCSD1, OIP5, S1PR4, STARD10, PTGES, CENPF, HOXA13, CALHM6, QSOX1, GCAT, DTX1, GMDS, CLEC4E, MMP1, ART4, GRAP2, SIRPG, DOK4, SLC1A5, SACK1D, TAGAP, CCNE1, CIITA, DCDC2, ITGB2, CYTIP, CD38, ALOX5AP, APOE, TIGIT, ID1, TPSD1, EPCAM, C1QTNF12, SYT13, FMNL1, WDR86, PCDH9, NFAM1, DQX1, HPGD, CORO2A, NGEF, PLCD3, KLRD1, EFNA3, AKR7A3, HCK, SLC13A2, SEPTIN6, LILRA2, PIP5K1B, BANK1, PLCB2, UGT2B7, ABCA12, WFS1, ITIH5, LY6D, CRACR2B, VWDE, ERBB3, HOXA10, IFFO1, DDC, SOWAHD, ZMAT1, HMGA1, CRYAB, SLC4A11, FHL2, FCRL5, PIK3CD, IKZF1, ZNF43, GMFG, PRKAR2B, DEPDC1B, ENTPD8, AP1S3, MMP10, PPP2R2C, S100P, IRAG2, CLRN3, CLTB, POU2AF1, PPL, HGD, BTNL9, AJAP1, AOC1, TNFAIP8, SDCBP2, ARHGEF6, EVL, PIK3R5, PLXNA2, ANKRD18A, EPHA4, GAB3, ARHGEF16, SNAI3, TOX3, CYP2C18, BTN2A2, KLRG1, CAPN8, POU2AF2, TPSB2, SHROOM1, H2BC12, CES3, SSC4D, CELF2, FOXJ1, DOK3, POC1A, CCL2, CDH23, RAB25, CD1C, PTPRN2, PPP1R36, S100A6, ADAP2, CCNB1, GRAMD2A, ITGAX, RNF223, GAPT, F5, ZIK1, RASAL3, MST1R, CD180, INSC, RNF128, SHH, CD6, EPHA10, SIGLEC1, WDFY4, CD22, CDC20, PRC1, ADAP1, SLC9A5, VSTM5, PPP1R16B, SERPINB5, ARX, SLC44A4, TNFRSF9, LMO7, TMEM92, GSTT2B, HAVCR2, AK4, TXK, TYROBP, UBD, CTSW, TMEM238, PDE2A, WT1, MARCHF1, RASSF6, CSMD2, CKS1B, CYFIP2, CARMIL2, HVCN1, IRF8, HNF4G, BCL11A, CYP2J2, SBK1, DOCK10, RSPH1, GJB3, C2orf92, H1-2, OVOL2, RASGRP3, H2AC6, FCER1G, ATP2C2, H4C8, SLC5A1, TLR7, BAIAP2, CD27, B3GNT3, SIGLEC9, TESPA1, ADAMTS10, LAD1, PCDH10, ATP7B, APBB1IP, NOX1, SP5, PCOLCE2, TTLL12, CBFA2T3, KCNK10, PLIN2, IL12RB1, PON3, VMO1, GJC2, RENBP, SEMA4G, MET, CDHR2, PYHIN1, CCNO, BAIAP2L1, EFHC2, TM4SF5, SIM2, MPEG1, HLA-DOA, STK31, TNFAIP3, KLF5, SP140, KCNK1, GFRA2, TP73, LCP2, S1PR5, NPY1R, RAB42, FPR1, KRT19, OLR1, RELT, BMF, TMPRSS3, MYO1G, LEMD1, AGER, CHI3L1, RNF39, MS4A1, HPDL, CD1D, LAIR1, RASGRP4, E2F1, HTR1D, KCNAB2, TLR10, AQP5, C1orf210, GALNT5, AKAP1, ITGB7, ABCB4, TRIP13, ADH6, EOMES, ACAP1, P2RY13, CD3G, PROM2, RCOR2, MANEAL, CYP3A5, PGC, LSR, FLRT2, CEP55, ARHGAP15, CXCL13, CDS1, CD300A, SMAP2, SLA, AFF3, REG4, HMGA2, CKB, CDC42BPA, BMP2K, AMN, SPDEF, GOLT1A, PCK1, MUC5B, TSPAN32, VILL, AHCYL2, SFN, TLR8, PLA2G7, SCIMP, PTPRC, EBI3, ATP10B, SLC67A1, SLAMF1, LILRB1, ACE2, GIMAP8, PLD4, NPC1L1, AOAH, S100A16, SLC9A3, SLC39A4, DHRS11, CEP85L, RNF183, MS4A2, CD300C, CD79B, STX11, COLGALT2, CTSE, CELSR3, PRELID2, TFF1, NECTIN3, LY9, PBK, MEF2C, CD36, PPP1R1C, SNX10, MUC1, C1QA, KIF4A, CD3D, C1QB, KRT6A, KCNIP2, CX3CR1
